Paper: PMC8518860
Source: Rummagene, which extracts columns of genes from supplementary tables. Genes are given as human symbols even where the study used another organism, and not in the table's order.

Column: WRNA-12-e1659.nxml--Hallmark_process
Caption: As summarized in Table **1**  miR‐223 in cancerARRB1TAL1/FBXW7E2F1–HSP90B1MEF2C/PTBP2SOX11FBXW7/SIK1Rab1Stathmin 1ABCB1αv integrinTAZARID1AEPB41L3FBXW7PARP1EGF/E2F1CCT‐3/β‐CateninSTIM1Caprin 1HAX1CXCL12
Genes (12): SOX11, STIM1, ARID1A, ARRB1, HSP90B1, PARP1, E2F1, FBXW7, EPB41L3, ABCB1, HAX1, CXCL12
